Paper: PMC6743160
Source: Rummagene, which extracts columns of genes from supplementary tables. Genes are given as human symbols even where the study used another organism, and not in the table's order.

Column: 12920_2019_572_MOESM1_ESM.docx-0-Gene
Caption: nomenclatures of genetic variants included in the review can be found in Additional file **1**  Table S1. Synonyms of genetic variants (DOCX 13 kb)
Genes (20): F5, IL10, CASP1, NOD1, CD14, TLR2, FCGR2A, CRP, FCN2, TLR9, TIRAP, MASP2, PTPN22, IL6, TLR4, MIF, NOD2, LTA, MBL2, TNF
